Paper: PMC10008965
Source: Rummagene, which extracts columns of genes from supplementary tables. Genes are given as human symbols even where the study used another organism, and not in the table's order.

Column: Table1.DOCX-0-Gene_name; fgene-14-1077126.nxml--Gene_name
Caption: Click here for additional data file
Genes (12): ALYREF BOLA2B EDNRB ENTPD1 GLRX3 MUC16 NSUN5 TET2 TLR4 TP53 TTN VIRMA
